Paper: PMC7714356
Source: Rummagene, which extracts columns of genes from supplementary tables. Genes are given as human symbols even where the study used another organism, and not in the table's order.

Column: pone.0243360.s006.xlsx-S2_-_Most_variable_genes-S3_Table_-_Most_variable_genes_in_several_datasets
Caption: Genes with high variation, as discussed in S4 Note.(XLSX)  Click here for additional data file
Genes (202): HOXB6, GLYCTK, TCN2, KATNAL1, ADAP2, L1CAM, SGCE, PEX16, CCDC71, CRABP2, FANCL, POMP, FPGT, DISP1, SLC16A10, FASTKD4, WDR70, ENOX2, USE1, IFT54, PGAP4, ELFN1, GEN1, SERTAD3, HSPA1A, PRDM8, SUMF1, HYCC1, SRR, ARSG, LPAR1, SELENOP, CEP78, CX3CR1, ZNF117, STRADB, TTYH3, LIF, TSEN2, ERAL1, KRT86, MS4A2, MT1E, FCGR3B, OSR2, TNFRSF25, RIPK1, PHF23, ZNF318, PCNX3, ZNF595, CCL4, LMTK1, CH25H, FOXRED2, PEX5, ITPRIPL2, CNPY4, UQCC3, PGP, ARHGEF11, CELSR1, PRMT5, ZNF585A, WFS1, RPS6KA5, PPIP5K2, LOXL1, TRAPPC6A, TRIP10, CCDC34, PVALB, CACNA1H, CRCP, GPRIN1, TTLL7, D2HGDH, MAPK3, TTYH2, LXN, CETN2, ZNF783, BRAF, PELI2, NDST2, CYB5D2, ARMCX2, GALNT8, PRKAG2, IL10, MRPL14, LMNA, CATSPERG, ZMYM3, PRKAR2B, ZNF219, MCTP2, POLD3, DNAJC9, TSC22D2, TNFRSF4, KRT23, OPRL1, CLC, TUSC2, TCTN2, MTBP, CLDN7, KLHL26, URB2, CNFN, NOP16, NSMCE4A, CAMK1D, CD200, PDZD7, POFUT3, HSD17B1, RMDN2, KHK, MID2, RFESD, KYAT1, GLO1, GPD1, ZNF284, PARD6B, MNMIP1, TMEM233, TVP23A, XCL1, FBXL4, SYMPK, DNAJA2, USP27X, CCL3, PRR11, TNFSF14, RAB4A, PIGZ, STK35, AFMID, TUBB, MRPL16, SUPV3L1, MPV17L2, MT1G, SOX18, CCL22, CNR2, TGFA, TOGARAM2, NEDD4, SERPINE1, WDSUB1, PLGRKT, HES6, CCDC154, EHD3, TPSB2, ZNF668, VPS26C, RRAD, WIPF3, HSPA6, GPS1, PDP2, SFXN4, MTCP1, ZNF623, ZNF440, TTLL3, GNLY, CCNT1, MAMLD1, USP18, MYOM2, KIFAP3, ZBTB34, CHD7, SIRT3, CPA3, DNAJB1, CCNB1, TNFRSF10C, NMB, MAGI2, ZSWIM4, P3H4, FUT7, TTC7B, IFI27, RFC2, C2CD4D, IKBKB, SMPD3, CCDC142, PITRM1, ZNF202, TPSAB1, RAB40C, SERPINH1

Column: pone.0243360.s006.xlsx-S2_-_Most_variable_genes-Unnamed_1
Caption: Genes with high variation, as discussed in S4 Note.(XLSX)  Click here for additional data file
Genes (216): CIZ1, RUVBL1, NAPRT, GET3, SLC39A1, DPY30, DMWD, CCDC186, CCDC25, PEX11B, MLLT11, PFKM, LDAF1, KIF4A, C4orf36, TXLNA, IGFBP4, RBMX, MSH2, CENPB, CPTP, ARHGEF3, ATG9A, TMEM203, PIGC, ATF5, NDUFAF2, PADI4, PFKP, MRPL28, FAM193B, PPIB, ORMDL2, LGALS9, C16orf54, PRIM1, NELFCD, ATOSB, CHST10, GCFC2, WASHC5, EAPP, DRC2, RPAP2, TMEM116, PRCP, DYRK1A, IL6ST, NAA16, JCHAIN, TCF7, C1orf174, TAF9B, SCAMP4, DPM1, MRS2, TMEM80, KLRC2, ZNF155, SMYD2, ZNF430, GOLGA2, UBXN1, DYNLT3, KIAA0319L, CYB5A, RDH14, IL17A, LRR1, SLX9, OXCT1, SLC38A9, DTD1, NLRC5, RANGAP1, RBMX2, EVA1B, MADD, CSF2, SORL1, GPR82, CC2D1A, GNAI1, ZNF230, MAGT1, CXCL2, SMYD3, NQO1, YBEY, DNAAF2, ANKRD35, PPM1M, METAP2, SLC52A2, TMCC2, PPP1R37, ZNF92, ZNF208, DNAH17, DNAJC5, LAPTM4B, ZBTB20, MAPKAP1, FGD2, ARL4A, RAB28, CDK5, TPRA1, SMIM3, PCYT1A, RNF8, NBAS, CEP350, FANCA, MRPS35, GALNT11, TBXAS1, SAMSN1, DNAJC19, KDSR, RAD21, TARBP2, ZNF691, CAMK4, SUOX, CCNC, SYT11, COX16, NDUFA12, NRM, IFRD1, PINLYP, ICE1, ZNF443, CWC25, PKN1, RGS19, STK17A, NXPE3, PRKAA1, C3AR1, ZNF14, CDKAL1, BORCS6, SLC31A2, KLHL9, KIAA1143, F5, GID8, MED12, CMC2, HMGN3, IMPACT, DALRD3, RBM22, ACTG2, PRKDC, YARS2, CHD6, ZNF354A, FBXO5, CDK5RAP2, GML, PPP4R3B, YME1L1, TMEM204, KCTD11, PLAAT3, DMAC2, POLR2A, CCDC136, QDPR, BRCC3, CHD4, BPGM, MSANTD3, DDT, ZRANB3, PLPP2, TGDS, CRELD2, ESF1, ELOVL5, ANGEL2, PHF14, SAR1B, ACAP2, UHMK1, PHF19, PNCK, USP14, ABHD2, SAMM50, EPSTI1, CASP8AP2, ZDHHC6, CD58, CRYZL1, RSRP1, CCZ1, C1orf162, ANAPC16, EXOSC5, TRAPPC12, ZNF136, ZNF419, POLR3K, RWDD1, PPP1R7, DMAC2L, RECK, TAF2, ATP6V1G1, ZSCAN30, LIPT1, KPNA3

Column: pone.0243360.s006.xlsx-S2_-_Most_variable_genes-Unnamed_2
Caption: Genes with high variation, as discussed in S4 Note.(XLSX)  Click here for additional data file
Genes (196): KLRB1, TXNIP, S100A6, ACTG1, H3-3B, CD8A, CSRNP1, MAN2B2, TYROBP, ZFP36, SPON1, CXCR4, CD52, TMEM107, SMC4, EPHB6, ZFP36L2, CCL5, COTL1, ID2, XCL2, IL32, TNFSF13B, SAT1, BIRC3, EHBP1, ID3, GAPDH, CLEC7A, JUNB, SPRY1, MT-CO3, MT-ND2, MT-CYB, STAG3, CRTAM, GADD45B, HOPX, RETN, IKZF4, TIGIT, GOLGA7B, NKG7, HERC5, CAST, CITED2, CPD, PIP5K1A, CORO1B, CMC1, ZNF490, TSC22D3, PTTG1, S100A4, TNFAIP3, ALKBH4, SRSF3, MT-CO2, PLEK, RNF19A, EIF4E, ACTB, PFN1, LIMA1, CEBPZ, TMSB4X, NCR3, MS4A6A, BBOF1, PMAIP1, BCL2A1, CST7, ITGB1, ODF2L, RPLP1, TAF6L, FBXO38, PASK, C1orf56, SRGN, TSLIG3B, KLRD1, C9orf40, GRK3, MNDA, CATSPER1, FTH1, ANXA1, MARCHF3, ARPC1B, USP10, PTGS1, RAB32, RAB29, ZNF331, ZNF687, PPP2R3A, EXOC1, RSAD2, H2AZ1, HNRNPH1, DDIT4, IFI27L2, GPSM2, IRF1, DUSP1, DAPK1, HSPA1B, RNF43, PIK3R1, BTG1, CDC42, RTKN2, S100A8, TOB1, UHRF1, POU2F2, METTL18, LST1, NFKBIA, DUSP4, ZNF565, GZMA, ISG15, CEP290, MT-ND4, PCLAF, SPART, ZFAND5, TMSB10, SESN1, PTCD1, MVB12B, UBE2D1, DUSP2, CREM, NR4A2, GADD45A, LTB, ARID5B, RABIF, PPP1R15A, CD8B, DSN1, AP3M2, GABARAPL1, CCNH, CLDND1, G0S2, DACT1, PDLIM1, FAR1, COL6A2, PLSCR1, MT-ND3, LYZ, GPR183, HMGB2, KLF6, CDC42SE1, S100A10, REL, ERCC6, FCER1G, BTG2, MYC, EIF5A, PTMA, RGCC, VIM, CLU, ENO1, B2M, CREB3L2, C12orf57, UBC, KLF4, THRA, GRAP2, CSTA, RGS1, IER2, B4GALT1, FOS, CPEB4, CD69, GALNT2, SALL2, LGALS1, SARAF, NFKBID, ITM2A, MT-CO1, GZMK, MAFF, S100B

Column: pone.0243360.s006.xlsx-S2_-_Most_variable_genes-Unnamed_3
Caption: Genes with high variation, as discussed in S4 Note.(XLSX)  Click here for additional data file
Genes (8): HBA2, PMCH, HBB, PLEKHA1, MTHFD2L, HBA1, CXCL13, CCL4L2

Column: pone.0243360.s006.xlsx-S2_-_Most_variable_genes-Unnamed_4
Caption: Genes with high variation, as discussed in S4 Note.(XLSX)  Click here for additional data file
Genes (12): ID1, AREG, EGR1, FTL, JUN, MT2A, SOX4, CXCL8, TUBA1B, TNFRSF18, GADD45G, S100A12
